Source: Rummagene, which extracts columns of genes from supplementary tables. Genes are given as human symbols even where the study used another organism, and not in the table's order.

Genes (8): CYP2E1, CYP2B6, CYP2C9, POR, CYP1A2, CYP2C8, CYP2C19, CYP2D6
Column: v1.xml-Table_2-Enzyme

Genes (7): CYP2E1, CYP2D6, CYP2C9, NR1I2, CYP2B6, CYP2C19, CYP3A4
Column: v1.xml-Table_3-Gene

Paper: PMC8215780
